Paper: PMC5514023
Gene lists read by software from the paper's tables and supplementary files (Rummagene). Names were converted to human gene symbols, whatever the organism studied; row order is not kept.

Column: 41598_2017_5876_MOESM3_ESM.xls-Sheet1-Symbol
Caption: Supplementary Dataset 3
Genes (400): A2M ABCC4 ACSS1 ADAMTS15 ADGRG6 AFAP1L2 AK5 ANGPT2 ANGPTL2 ANGPTL4 ANKRD44 ANLN APBA2 APCDD1 ARHGAP11A ARHGAP11B ARHGAP18 ARHGAP25 ARHGEF26 ASF1B ASPM ATAD2 AURKA AURKB BAMBI BEX1 BIRC5 BMPER BRCA1 BRIP1 BUB1 BUB1B C2CD4B C7 CASP12 CASP5 CCDC18 CCDC74A CCL14 CCNA2 CCNB1 CCNB2 CCNE2 CD14 CD34 CD55 CDC20 CDC25C CDC45 CDC6 CDCA2 CDCA3 CDCA5 CDCA8 CDH11 CDH23 CDK1 CDKN3 CENPA CENPE CENPF CENPL CENPM CENPU CEP152 CEP55 CETP CHAF1A CHRNA1 CIP2A CIT CKAP2L CKS1B CLEC2B CLEC3B CLSPN CMKLR1 COL14A1 COL1A1 COL21A1 COL9A3 COXFA4L2 CPA3 CPXM2 CRABP2 CREB3L1 CROT CSGALNACT1 CSRP2 CTHRC1 CTSV CXCL12 CXCL8 CXCR4 CYP1B1 CYP26B1 CYTL1 DCLK1 DEPDC1 DEPDC1B DEPP1 DERL3 DIAPH3 DKK2 DLGAP5 DLL4 DNAH8 DRAXIN DUSP15 E2F1 EBF1 EBF3 ECM1 EGR1 EHD3 ELMOD1 ELN EMILIN2 ENC1 EPHX4 EPS8L2 ERCC6L ESCO2 ESM1 ESPL1 ETV1 ETV4 ETV5 EXO1 F2RL1 FABP4 FABP5 FAM110D FAM111B FAM89A FANCA FANCD2 FBLL1 FBLN2 FBXO32 FGF18 FILIP1 FOXM1 FOXS1 FREM1 FSTL5 GAB1 GALNT15 GAS2L3 GDF3 GGH GH1 GINS2 GJA4 GJA5 GMFG GNG7 GPIHBP1 GPR4 GPR83 GTSE1 GYPC HAS3 HDAC9 HECW2 HES6 HID1 HJURP HLX HMGA2 HMGB2 HMMR HOXD1 HROB HSPA6 IL10RA IL18R1 IL1R1 IL33 IQGAP3 ITGA6 JPH3 KCND1 KCNJ12 KCNN2 KCNN4 KCTD12 KIAA0040 KIF11 KIF14 KIF15 KIF18B KIF20A KIF20B KIF22 KIF23 KIF24 KIF2C KIF4A KIF4B KIFC1 KIT KNL1 LAMP3 LBH LHX6 LPAR1 LRCH1 LTC4S LUM LXN LY75 LYVE1 MAD2L1 MAFB MAFF MCC MCM10 MCM4 MELK MEOX2 MKI67 MMP1 MMP10 MN1 MND1 MPP4 MPP7 MT2A MTARC1 MTFR2 MXD3 MYBL1 MYBL2 MYCN MYEOV MYORG N4BP3 NCAM2 NCAPG NCAPH NDC80 NEK2 NEURL1B NIBAN1 NID2 NKAIN2 NPPC NR4A1 NR4A2 NR4A3 NRG3 NRROS NTN4 NUF2 NUPR1 NUSAP1 OIP5 ORC1 ORC6 OXTR P3H2 P4HA3 PALD1 PBK PCDH12 PCLAF PDE10A PDE2A PDK4 PGF PGM5 PHGDH PIK3CG PIM3 PIMREG PKMYT1 PKNOX2 PLAC9 PLK1 PLK4 PNMA2 PNP POC1A PODXL POLQ POSTN POU4F1 PPM1H PPP1R3C PRC1 PRDM1 PRIM1 PSMC3IP PSRC1 PTGDS PTGS1 PTGS2 PTHLH PTP4A3 PTPN13 PTTG1 RAB6B RACGAP1 RAD51 RAD51AP1 RAD54L RASD1 RASGRP3 RASL11B RASSF10 RCAN1 RCAN2 RECQL4 RGCC RIBC2 RRM2 RUMY1 RUMY4 SAPCD2 SCN5A SCUBE3 SELE SELP SEMA6D SEPTIN4 SERPINA3 SGO1 SGO2 SHCBP1 SIK1 SKA1 SKA3 SLC10A7 SLC12A2 SLC22A31 SLC30A3 SLC39A14 SLC40A1 SLC7A7 SLC8A1 SMAD7 SMIM10 SMOC1 SNCAIP SOX2 SPAG5 SPC25 SPEG SPINK5 SPRED2 SPRY1 SPRY4 SPX SSBP2 SSUH2 ST3GAL6 ST8SIA6 STC1 STK10 STK32B STOX2 SULT1C4 SYBU SYNM TAC1 TACC3 TAF7L TCF19 TESC THY1 TICRR TIPE3 TK1 TM4SF18 TMEM140 TMEM178A TMOD1 TMSB15A TNFSF15 TNFSF18 TNIK TOP2A TPM3 TPX2 TRIB3 TRIP13 TROAP TTK UACA UBE2C UBE2T UHRF1 UNC5B VASH1 WDR62 XRCC2 ZNF367 ZNF503 ZWINT

Column: 41598_2017_5876_MOESM6_ESM.xls-Sheet1-Symbol
Caption: Supplementary Dataset 6
Genes (62): A2M ADM2 ANGPTL5 BHLHA15 BMPER BTK CASP12 CD34 CDH15 CETP CHRNA1 CLEC3B CPXM2 CREB3L1 CRIP1 CTSV CYP1B1 DEPP1 DERL3 DKK2 DNAH14 DRC12 EDNRB F2RL3 FABP4 GFRA1 HECW2 HLX IL33R LETM2 LPAR5 LYVE1 MOBP MTARC1 N4BP3 NPPC NR4A1 NR4A2 NR4A3 PALD1 PLVAP POSTN POU4F1 PTGDS PTHLH RASGRP3 RGCC SERPINB2 SERPINE2 SLC12A2 SLC22A31 SMCO3 SMOC1 SPRY4 SSUH2 STC1 SYBU TCF15 TESC TIMM8A TM4SF18 TMEM178A

Column: 41598_2017_5876_MOESM4_ESM.xls-Sheet1-Symbol
Caption: Supplementary Dataset 4
Genes (11): A2M CPXM2 DERL3 MYL1 NR4A1 NR4A2 NR4A3 S100P SSUH2 STC1 TESC

Column: 41598_2017_5876_MOESM1_ESM.xls-Sheet1-Symbol
Caption: Supplementary Dataset 1
Genes (284): A2M ACP5 ACSS1 ADAMTS15 AFAP1L2 ANGPT2 ANGPTL2 ANGPTL4 ANLN APCDD1 ARHGAP11A ARHGEF39 ASF1B ASPM ATAD2 ATAD5 AURKA AURKB BCL2 BEX1 BIRC5 BLM BMPER BRCA1 BRCA2 BRIP1 BUB1 BUB1B C2CD4B CCNA2 CCNB1 CCNB2 CCNE2 CD55 CDC20 CDC25C CDC45 CDC6 CDCA2 CDCA3 CDCA5 CDCA8 CDK1 CDKN3 CENPA CENPE CENPF CENPI CENPK CENPM CENPU CEP55 CHAF1A CHRNA1 CIMAP3 CIT CKAP2L CKS1B CLEC2B CLEC3B CLSPN CMKLR1 COL21A1 COL9A3 COXFA4L2 CROT CTSV CXCL8 CXCR4 CYTL1 DAPK2 DEPDC1 DEPDC1B DEPP1 DIAPH3 DLGAP5 DRAXIN DTL E2F1 EBF1 EBF3 EGR1 EHD3 ELN EMILIN2 EPHX4 ERCC6L ESCO2 ESM1 ESPL1 ETV1 ETV4 ETV5 EXO1 F2RL1 FABP4 FAM111B FAM89A FANCA FANCB FANCD2 FBXO32 FEN1 FGF18 FILIP1 FOXM1 GAB1 GALNT15 GDF3 GINS1 GINS2 GJA4 GJA5 GMFG GPIHBP1 GPSM2 GTSE1 H3C14 H3C15 HDAC9 HJURP HLX HMGB2 HMMR HOPX HROB HSPA6 IL33 IQGAP3 ITGBL1 JPH3 KCND1 KCNN2 KIAA0040 KIF11 KIF14 KIF15 KIF18B KIF20A KIF20B KIF22 KIF23 KIF2C KIF4A KIF4B KIFC1 KIT KNL1 LAMA3 LAMP3 LHX6 LOX LXN MAD2L1 MAFB MCM10 MCM2 MCM4 MELK MEOX2 MKI67 MMP1 MMP10 MN1 MND1 MTARC1 MXD3 MYBL2 MYCN N4BP3 NCAPG NCAPG2 NCAPH NDC80 NEIL3 NEK2 NID2 NPR3 NR4A1 NR4A3 NTN4 NUF2 NUSAP1 OGFRL1 OIP5 ORC6 OXTR PALD1 PAQR4 PBK PCDH12 PDK4 PGF PIF1 PIK3CG PIM3 PIMREG PKMYT1 PKNOX2 PLEKHB1 PLK1 PLK4 PNP POC1A POLQ PPFIBP2 PPM1H PRC1 PRDM1 PSMC3IP PSRC1 PTCH2 PTGS1 PTTG1 RACGAP1 RAD51 RAD51AP1 RAD54L RASD1 RASGRP3 RCAN1 RCAN2 RECQL4 RHPN2 RRM2 RUMY1 RUMY3 RUMY4 S100P SAPCD2 SCN5A SCUBE3 SELE SGO1 SGO2 SHCBP1 SKA1 SKA3 SLC30A3 SMOC1 SNCAIP SOX2 SPAG5 SPC24 SPC25 SPEG SPINK5 SPRED2 SPRY1 SPRY4 SPX SSUH2 ST8SIA6 STC1 STK32B SULT1C4 TAC1 TACC3 TCF19 TESC TICRR TK1 TM4SF18 TMEM140 TNFSF15 TNFSF18 TOP2A TPM3 TPX2 TRIP13 TROAP TTK UACA UBE2C UBE2T UHRF1 UNC5B VASH1 VWCE WDR62 WDR76 XRCC2 ZNF367 ZWINT

Column: 41598_2017_5876_MOESM5_ESM.xls-Sheet1-Symbol
Caption: Supplementary Dataset 5
Genes (26): A2M ADM2 AQP3 ASNS CASP12 CCL21 CD34 CHAC1 CHRNA1 CYP1B1 DERL3 DKK2 FABP4 GH1 GPR83 LPAR5 LUM MMP23B MYL1 NUPR1 POSTN S100P SERPINB2 SLC22A31 STC1 TMEM100

Column: 41598_2017_5876_MOESM2_ESM.xls-Sheet1-Symbol
Caption: Supplementary Dataset 2
Genes (124): ACSS1 ADAMTS15 ANLN APCDD1 APOBEC3A_B ARHGAP11A ASF1B ASPM AURKB BIRC5 BUB1 BUB1B C2CD4B CCNA2 CCNB1 CCNB2 CCNE2 CD55 CDC20 CDC45 CDC6 CDK1 CENPA CENPE CENPF CENPM CEP55 CKAP2L CLEC2B COL1A1 COXFA4L2 CTSV CXCR4 CYTL1 DEPDC1 DEPP1 DIAPH3 DLGAP5 DRAXIN E2F1 EGR1 ESCO2 ESM1 ESPL1 ETV4 ETV5 FABP4 FABP5 FAM111B FAM89A FANCD2 FBLN2 FBXO32 FOXM1 GALNT15 GGH GINS2 GJA4 GTSE1 HJURP HMGB2 HMMR HSPA6 IQGAP3 KCNN2 KIAA0040 KIF14 KIF15 KIF18B KIF20A KIF23 KIF2C KIF4A KIF4B KIFC1 KIT KNL1 LXN MAD2L1 MCM10 MELK MKI67 MMP1 MMP10 MXD3 NCAPH NDC80 NUF2 NUSAP1 OIP5 PBK PGF PIMREG PKMYT1 PLK1 PNP PRC1 PSMC3IP RACGAP1 RAD51AP1 RAD54L RASD1 RRM2 SHCBP1 SKA3 SOX2 SPRY1 SPRY4 SPX TAC1 TACC3 TCF19 TICRR TM4SF18 TMEM45A TNFSF18 TOP2A TPX2 TROAP TTK UBE2C UBE2T UHRF1 ZNF367
